Gene lists read by software from the paper's tables and supplementary files (Rummagene). Names were converted to human gene symbols, whatever the organism studied; row order is not kept.

Genes (7): CCR3 CLNK HM13 IGSF10 MYO5A NTM ROBO1
Column: molce-39-12-862.nxml--Candidate_genes
Caption: Major candidate genes obtained from XP-CLR and XP-EHH analysisCCR3HM13IGSF10ROBO1ROBO 2CLNKNTMMYO5A

Paper: PMC5223103
